Paper: PMC8123756
Source: Rummagene, which extracts columns of genes from supplementary tables. Genes are given as human symbols even where the study used another organism, and not in the table's order.

Column: MGG3-9-e1660.nxml--Gene
Caption: observed in our deafness patients. Subsequently, based on the descriptions by Yan et al., (**2**)  Variants in the “Unsolved” (“Unsolved 1” and “Unsolved 2”) patientsNCOL11A1DIAPH1DIAPH31PDZD7GJB2c.471G>AADGRV1c.13637T>ALOXHD1c.977A>GMT‐RNR1MYH14MYH9MYO15Ac.3952G>AMYO1AMYO6MYO7A2NM_000260OTOFc.829G>TNM_194248POU4F3PTPRQSLC17A8SLC26A4c.290T>Gc.2110G>Ac.599A>GTMC1c.1449A>CTRIOBPc.4442C>T
Genes (20): ADGRV1, COL11A1, DIAPH1, DIAPH3, GJB2, LOXHD1, MYH14, MYH9, MYO15A, MYO1A, MYO6, MYO7A, OTOF, PDZD7, POU4F3, PTPRQ, SLC17A8, SLC26A4, TMC1, TRIOBP
